Paper: PMC3815531
Gene lists read by software from the paper's tables and supplementary files (Rummagene). Names were converted to human gene symbols, whatever the organism studied; row order is not kept.

Column: v1.xml-Table_3-Gene
Genes (19): APCDD1 ASIC3 ASIC4 CDHR2 CLSPN COL6A3 FBXO2 FTSJ3 KANK1 OXA1L PBK POLE RNF145 RNF25 RSRP1 USP31 UTRN ZKSCAN5 ZNF474
